Paper: PMC9167255
Source: Rummagene, which extracts columns of genes from supplementary tables. Genes are given as human symbols even where the study used another organism, and not in the table's order.

Column: CYTO-101-521-s004.docx-0-Name
Caption: Exposure times were optimized for each antibody stain. Antibody reagents are described in Table **S1**  Table S1 Antibody reagents  Click here for additional data file
Genes (8): CDH1 CDH3 EIF2AK3 HTATIP2 LYZ MT-CO2 MUC2 PCNA
